Paper: PMC10828307
Source: Rummagene, which extracts columns of genes from supplementary tables. Genes are given as human symbols even where the study used another organism, and not in the table's order.

Column: 11357_2023_Article_1010.nxml-Table_5-Target_gene_name; 11357_2023_Article_1010.nxml-Table_5-Target_gene_IDs
Genes (7): BCL2, E2F3, IGF2BP1, E2F1, CRK, MCL1, DICER1
